Paper: PMC13628558
Source: Rummagene, which extracts columns of genes from supplementary tables. Genes are given as human symbols even where the study used another organism, and not in the table's order.

Column: HEM3-10-e70478-s001.docx-0-Name
Genes (6): CD8A RYK NCAM1 CD4 CD19 CD14
